Paper: PMC10950723
Source: Rummagene, which extracts columns of genes from supplementary tables. Genes are given as human symbols even where the study used another organism, and not in the table's order.

Column: mmc1.docx-1-Gene
Genes (50): ADAMDEC1, ALK, ATP6V0D2, BCL2A1, CCL18, CCR1, CD180, CD300LF, CD84, CHIT1, CHRNA1, CMKLR1, CR1, CTSS, DCSTAMP, DHRS9, DNAJC5B, DNASE2B, FPR3, GM2A, GPNMB, HS3ST2, HTRA4, IFI30, IGSF6, IL10, ITGAD, KCNJ5, KLHL6, LGMN, LILRB4, LILRB5, LIPA, LYZ, MEP1A, MPEG1, MS4A4A, MSR1, NCF2, NPL, PKD2L1, PLA2G7, PLEK, SAMSN1, SDS, SIGLEC7, SIGLEC9, SLAMF8, SLC37A2, TM4SF19

Column: mmc1.docx-2-Gene
Genes (48): A4GALT, ANAPC2, ARVCF, BAIAP3, CCDC106, CLBA1, CLCN2, DYNC2I2, EPS8L2, FAM219B, FIZ1, FUZ, GATD1, GPRC5C, HOXB2, IFT122, IL17RC, INF2, IRF2BP1, JUP, KANK3, KIF12, LLGL2, LRRC75B, MAP3K11, MED29, MIB2, NUMA1, PGAP3, PIGQ, RAPGEF3, RING1, SCMH1, SCRN2, SLC2A4RG, TAOK2, TBC1D17, TCEA2, TMEM80, TMEM8B, TMUB2, TUBG2, TUT1, WDR18, ZER1, ZNF653, ZNF76, ZSCAN18
